Paper: PMC5807760
Source: Rummagene, which extracts columns of genes from supplementary tables. Genes are given as human symbols even where the study used another organism, and not in the table's order.

Column: 12989_2018_244_MOESM1_ESM.docx-2-Gene_Name
Caption: (NIST, Gaithersburg, Maryland, USA), respectively. The nanomaterials were characterized in detail by the manufacturers [**1**]  Figure S1. Validation of the label-free imaging of CNTs. Figure S2. Cytotoxicity assessment of MWCNTs and SWCNTs at a variety of doses. Figure S3. DNA damaging effects of MWCNTs and SWCNTs. Figure S4. Micronuclei formation in the cells after exposure to MWCNTs and SWCNTs. Table S1. Physicochemical characterization of MWCNTs and SWCNTs. Table S2. Enriched GO terms by differentially methylated genes (by gene promoter regions) after exposure to MWCNTs. Table S3. Gene functional classification analysis using differentially methylated genes (by gene promoter regions) after exposure to MWCNTs. Table S4. Enriched GO terms by differentially expressed genes (by gene promoter regions) after exposure to MWCNTs. Table S5. Enriched KEGG terms by differentially expressed genes (by gene promoter regions) after exposure to MWCNTs. P53 signalling was noted in italic since its close proximity to significance. Table S6. Gene functional classification analysis using differentially expressed genes after exposure to MWCNTs. Table S7. Enriched GO terms by differentially methylated genes (by single CpG sites on the genomic regions) after exposure to SWCNTs. Table S8. Enriched KEGG terms by differentially methylated genes (by single CpG sites on the genomic regions) after exposure to SWCNTs. Table S9. Gene functional classification analysis using differentially methylation CpG sites after exposure to SWCNTs. Table S10. Enriched GO terms by differentially expressed genes (by single CpG sites) after exposure to SWCNTs. Table S11. Enriched KEGG terms by differentially expressed genes (by single CpG sites) after exposure to SWCNTs. Table S12. Gene functional classification analysis using differentially expressed genes after exposure to SWCNTs. (DOCX 596 kb)
Genes (50): HOXD4, SBK2, MKNK2, HOXA3, HOXD3, WNK4, LMTK3, TLX1, HOXA10, BRSK1, MEGF11, PKMYT1, CAMKK2, HOXB6, CSNK1G2, TPRX1, LMTK1, NKX6-3, POTEF, DYRK1B, MAP4K1, HOXC6, HOXB4, SCARF2, AGAP3, PPP1R12C, PNCK, ACAP3, CLK2, CTTNBP2, SCARF1, HOXC11, STK25, STAB1, ASAP3, DYRK4, BARHL2, PEAR1, TLK1, MAP3K6, CDK18, TLX2, DNER, DLX6, EVX1, WNK2, ADAP1, HOXA7, HOXB3, GIT1

Column: 12989_2018_244_MOESM1_ESM.docx-5-Gene_Name
Genes (68): DCAF10, PERM1, DTX2, NSL1, RNF11, ZWILCH, CGGBP1, WDR4, GPBP1, GRWD1, COMMD4, RNF126, NEURL3, RNF220, WDR62, WDR46, EML3, WDR43, CENPO, COMMD9, STRN4, NEURL1B, RRP9, EIPR1, DNTTIP1, WDR77, FBXW9, PNRC1, WRAP73, SERTAD2, RNF25, CITED4, WDR88, WDR26, CORO6, ZNF106, DMXL2, TCF25, CORO7-PAM16, BRWD3, COMMD2, WDR13, WDR74, SHKBP1, PWP2, DMXL1, MLST8, DYNC2I2, NUF2, VGLL2, TBL3, DPH7, RNF182, TSC22D4, DRAP1, NLE1, LCOR, WDR18, KNTC1, DCAF4, WDR90, CENPT, COMMD5, RCHY1, PRR13, POC1B, MGRN1, RNF187

Column: 12989_2018_244_MOESM1_ESM.docx-8-Gene_Name
Genes (39): ZNF354A, UGT1A3, TAPBPL, UGT1A10, ENTREP2, HIVEP1, UGT1A7, ZNF618, ZFP64, ZNF20, CEACAM16, GLIS1, AIG1, UGT1A9, VSIG8, ZBTB34, ZNF451, ZNF154, ZNF146, ZBTB4, ZSCAN5B, ZBTB45, UGT1A4, GRAMD1B, ZNF827, CTCFL, RREB1, UGT1A5, GLIS3, TMEM179, ZNF502, MFAP3L, UGT1A6, CADM4, UGT1A8, TMEM87B, ZNF350, TMEM181, ZNF233

Column: 12989_2018_244_MOESM1_ESM.docx-11-Gene_Name
Genes (71): HNRNPAB, CENPH, STK10, TTBK2, WNK2, NSL1, RAVER1, CDKL3, OSTF1, CDK18, MAP3K6, ANKRD34B, ANKRD9, WNK4, GRK6, MAP3K13, TNIK, TESK2, ANKRD46, PASK, NEK1, NEK7, RAVER2, CENPK, PERM1, ESRP2, MSI1, PKN3, PRR13, PPP1R12C, COMMD5, RIPK4, CENPO, ANKRD33B, TESK1, PKMYT1, RBM42, DSN1, KANK4, PBK, RBM19, ADCK1, RIOK3, PRKD3, ZWILCH, RPS6KB2, MAP4K4, CENPT, PNRC1, RPS6KL1, MAPKAPK3, TTK, SPC25, TRA2A, SKA2, PTBP2, MAPK6, CSNK1G3, TAOK3, NUF2, CASKIN2, GPBP1, SF3B4, CLK2, MASTL, STK25, CDKL1, COMMD4, MAP3K8, CDK15, STK17B
